Paper: PMC5050068
Source: Rummagene, which extracts columns of genes from supplementary tables. Genes are given as human symbols even where the study used another organism, and not in the table's order.

Column: v1.xml-Table_2-Gene
Genes (5): ATP8A2 NYAP2 SPHKAP VAC14 OPCML
